Source: Rummagene, which extracts columns of genes from supplementary tables. Genes are given as human symbols even where the study used another organism, and not in the table's order.

Genes (16): KRT16, GABBR2, ALPP, HUNK, FGFR2, KRT34, RNF222, MAL, SLC22A3, KISS1, PDZK1, PAPPA, DDIT4, SCN5A, TGM1, FN1
Column: pnas.2502778122.sd01.xlsx-DEGs_in_figure_4B-18_DEGs_in_figure_4B

Genes (31): DIXDC1, IGFBP4, ELOVL2, ARHGAP18, TNFSF12, ST6GALNAC5, IQGAP2, SMIM10, GALNT5, PDE4B, RBMS2, PTX3, SLFN13, GNB4, SIMC1, F2RL2, ITGA11, F2R, MAMDC2, ABI3BP, SEMA3D, UTS2, DCDC2, EFHB, PPP1R1C, CD302, FBP1, GAREM2, TIPE3, MX2, TMEM163
Column: pnas.2502778122.sd01.xlsx-DEGs_in_figure_4B-34_DEGs_in_figure_4B

Paper: PMC12595455
